Paper: PMC3579892 (part 4 of 5)
Gene lists read by software from the paper's tables and supplementary files (Rummagene). Names were converted to human gene symbols, whatever the organism studied; row order is not kept.

Column: pone.0056823.s008.xlsx-Atypical_High_vs_Others-Gene
Genes (1485): MAB21L4, RPA2, TPRN, ANAPC16, CD8B, DLG5, EVL, SSR4, GLCCI1, CXCR3, SLC16A14, IL1RN, EPHA1, INTS10, DENND11, LDLRAD1, CBX7, TPD52, ETNK2, E2F8, ZNF700, RABEP2, ZNF823, SPATA18, TRIM13, RAB26, MUC16, SORBS2, FMO1, PTCD1, NEXMIF, TCN1, TMPRSS11A, CRISP2, ZNF571, UBD, DEPTOR, KHK, TTLL3, CNR1, OR2A7, RASSF2, PPOX, DYDC2, HLF, ATP5PO, SEMA4D, SIM2, ERN2, SPIC, MUC15, ASAH1, SMARCA2, MMRN1, GALNT12, MYCBP2, ZFAND2B, CHADL, LRG1, BCAS1, TAC4, STK39, MCF2L, PLBD1, REN, DBP, SMIM7, TLR5, ANKRD12, ZAP70, NFIA, NECTIN2, FDCSP, DNAI7, WRAP73, CRACDL, MUC20, FRAS1, LPAR6, ARFGEF3, GULP1, ZNF425, RAI2, ABCA7, PARP4, LAX1, ECHDC2, SIGIRR, PYM1, BSCL2, SPINK5, CYB561D2, GNMT, SYTL4, CYP2C19, RGS14, IL2RG, LMO7, SHMT1, OCLN, PCDH20, CES3, LIPT1, ISL1, GIPC2, BCOR, RAB11A, GALNT7, DHRS11, SYPL1, ABHD14B, MAN2A2, KAT2B, PHYHD1, STATH, LSP1, MAL2, PRRT3, WSB2, OR6T1, HDHD2, PIP5K1B, GZMM, NUP210, CNTD1, BCL9L, PDCD6IP, ATP6V1C2, CYP4F12, TCL1A, ROBO2, ARK2C, ARID1A, ZNF524, KLRF1, JTB, TIFA, SELENBP1, SQSTM1, PI16, CLDN4, SH3BGRL2, HIPK1, S100A9, RGL4, MYO5B, PRSS3, GRHL3, TRIM26, HSH2D, TEX55, ASF1B, GAK, CAPN7, HECTD4, ASCC2, CERT1, INPP5D, VSIG10, IDNK, CCDC88B, LRRK2, COX15, GPT2, TTC21A, SLC44A4, H1-1, KAT7, DUOXA2, VSIG10L, MBD6, FAM47E, GIMAP5, POLDIP3, XPC, TMEM125, ZNF430, GCHFR, PLEKHG6, ACKR1, EIF3K, ICA1, RIC3, H3C1, FOXJ1, TTLL12, PHACTR4, TMC8, HADH, SLC37A1, RETSAT, CLUL1, EEF1A1, C1GALT1C1, ELL3, MGST2, ECHDC3, VSX1, ACP3, DCAF11, USP54, KRT15, POU2AF1, SPRR3, LIAS, MKRN2, TJP3, TSLIG3C, E2F2, EPN2, ERICH5, C11orf52, COQ10A, ATP6V0E2, EMP2, MAL, UFC1, ZDHHC11, IKZF2, CEACAM7, CRNN, MUC4, SV2B, GGA3, BRD8, BTLA, VILL, RTKN2, MFSD1, ZNF721, CCDC125, ABR, GDPD3, MTUS1, SKAP1, GUCY2C, S100A16, TMT1A, ISOC1, LY75, ERBB2, SACM1L, ATP12A, MTMR1, TIMD4, PLEKHA7, ALDH3A2, HPGD, SLC44A2, GSTA1, NR3C2, CD3D, SYNGR2, FMO2, RALGPS1, SH2B1, ZC3H4, KATNAL2, CCDC6, SELP, IL7, CHL1, ARMH1, ALDH3A1, SYTL1, TMEM243, FXYD3, SFXN2, SRSF2, PLPP3, ENTREP1, NAGK, XRCC5, PGBD2, SORT1, CEACAM3, IDH2, EPB41L4A, DAB1, DKK4, TSTD1, SLC23A3, RARB, PTH2R, ZNF799, RHBDL2, BARX2, TCAIM, RPL9, RPL3, RHOV, LTB, ALKBH7, ATP8A1, SERPINB1, CAND2, RNF183, TCEANC2, MYB, PLEKHA6, PPFIBP2, CHPT1, RPRD2, EEIG1, SATB1, ADAMTSL3, ANAPC5, GLOD5, ST6GALNAC1, ITM2A, FAM171A1, HEXIM1, CLOCK, MUC1, CNR2, UBA7, PACRG, MALL, NR2F6, CCNG2, TMPRSS11F, LHPP, PER3, PPCDC, SMIM14, BCL2, ERMAP, CCDC191, MST1, SOX2, LIPE, FUT6, NOA1, FAM117A, ZNF415, PAXX, DEF6, RPH3AL, USP19, MTARC2, TEF, TRAPPC2, ZFP14, GOLT1A, RPRM, TLR3, RBMXL1, SLC16A7, SPATA19, EFHC2, EMP1, GGTA1, PGCKA1, ATP5F1C, ZNF429, ANAPC7, IGLL1, RSPO1, CASP3, ZNF92, FRZB, PARM1, TLR10, PIGN, CPNE5, CTNNA1, PHYHIP, VPS37B, N4BP3, SHROOM3, CYP3A4, KRT24, BCKDHB, AP3M1, TXNIP, DCLRE1C, CDKN2AIP, MPP7, MS4A5, PLAT, PLS1, CREB3L4, SMARCD2, MYO1A, ACP6, DGLUCY, MRNIP, ACAA1, COXFA4L3, CEP76, KIAA1217, CAB39L, IPCEF1, ARMCX6, RFX5, MPHOSPH8, KRT19, SUPT20HL2, CLU, ZNF540, GRTP1, GPRC5D, NIBAN3, BCL11A, ZFP2, PCLO, ELP6, ASB8, EPS8L2, TMEM59, SERPINI2, BTNL9, CFD, EPHB6, RAB11FIP1, IKBKE, CEP15, UCP2, TC2N, C2orf15, RASGRP1, RAET1E, ARHGAP24, ZBTB44, NCOA1, ZCWPW1, CYP3A5, FAM135A, SUCLG2, IL23A, NUBP1, DNAJC19, RPL41, PEBP1, CAPN14, AMT, ZNF497, GNE, ZNF420, MTIF3, RAD9B, CD9, ANXA9, SLC26A1, SLC51A, RASAL1, RPL18, RBM5, CES2, FAM184A, CHCHD10, GREM2, PLPP5, GOLPH3L, VMA22, KLK11, ALDH2, CSTA, ARHGEF16, GLS2, CCL14, ACOT11, PLCE1, MAP3K6, FUT7, ALDH6A1, METTL18, C12orf56, GOT1, NFE2L2, ACADS, TSPOAP1, HNRNPA1, DAPL1, H3-3A, GBP6, ITFG2, DRC12, ASS1, GET1, LMBRD1, PCBD1, TAPT1, KRT32, SETMAR, ATP5MC2, EPHX2, NOXO1, FBH1, GPRASP2, EIF2B5, NGLY1, MDK, S100P, SREBF1, GCNT2, LIG1, MTMR14, SULT1A1, DHX30, RBM47, STYK1, PLEKHM1, TLCD1, CDK5RAP3, CCDC110, PDE6A, GPD1L, ANKMY1, HOOK2, ATP5MG, CD48, C3, LPA, LRRFIP2, CAPS2, ELOVL6, EHD3, CD247, AGFG2, COX4I1, DDB2, FOXA1, CCDC121, TSGA10, HIBCH, ABCB1, TCF7, AIF1L, DLG3, KAT6B, CTDSP1, SCIMP, PMVK, FA2H, L3MBTL4, FCRLA, CD19, ADRA2A, KCNQ1, YBX2, WFDC2, CCDC97, BANK1, LTA4H, GTF2I, EHF, LRBA, CYB561, VWCE, CAPNS1, KREMEN1, DLG2, TMEM168, PRR15, COX7A2, CHDH, MARVELD2, SAP18, YTHDC1, HSD17B8, HDAC6, CEP68, TRAPPC13, FBRS, TTC16, CHST4, KLF8, JAK3, SLC27A6, HNRNPL, SUMF1, ADI1, STAP2, BNIPL, MYLIP, PPARG, FAM107A, DBI, AK9, PHGDH, ARL6IP4, CENPM, IRX3, GSTK1, EEF1G, PLLP, DUSP16, FBXO34, LSM3, ARHGAP30, CFAP298, CEACAM5, ANKRD35, GMPPB, LRRC56, ATP2A3, USP4, TRIM2, EPS8L1, TP53I3, TMC4, MFF, ICAM4, TREX1, ATPAF1, INKA1, KBTBD3, HDAC11, MNS1, ALDH16A1, RAVER2, DNAH1, INTS6L, CBR3, CYP2E1, TGM1, SMPD3, CLINT1, ANXA11, DHX40, TBC1D8, FAM149A, PCGF5, MYO6, COX7B, SSBP2, ANXA1, RPS24, RUNDC3B, APOBEC3H, PGAP3, SMTNL1, ABAT, COLEC11, TTC19, TRAPPC6A, PGAP4, LMO4, ZFP28, MMAB, CYB5A, RBM11, PLXNB1, PDPK1, RAB11FIP4, TSPAN12, ALDH1L1, KRT4, SLC44A3, RNF43, FGFR3, NEBL, PCM1, CXCR2, GALE, DRC10, UPK3B, KLHL3, PLEKHG1, MTARC1, MYRIP, CDIN1, KRCC1, PDCD4, CYP11A1, NCK1, ZBED4, PPP1R16B, PASK, BCKDHA, GKAP1, LYRM9, ASTE1, TRAPPC12, WASHC3, NAT1, C1orf35, ARMC7, EFCAB6, THAP2, CFAP44, MOS, AKR1A1, TBC1D9, RNPC3, ARHGEF19, CHRFAM7A, DERL3, HECTD1, SPDYE3, B3GALT4, FBXW4, FICD, BCL3, FYCO1, KAZN, SP1, PBX1, MEIS1, VDAC3, BHLHE22, PRR15L, ZNF219, FUCA1, SPRR1A, PDE6B, SLC18B1, TLE2, KASH5, ACOX1, PATZ1, FAM3D, TMCO4, STAU2, C7, CSTF2, ANKRD16, ARHGAP26, IKBKB, GTF3A, CLIC3, WNK4, GDI2, JCHAIN, TMEM129, PLEKHS1, MYL5, ZMAT1, GPT, DUOX2, EPB41L1, MACC1, PUM2, PPP1R1B, LMAN2, CTTNBP2, CA13, NAPSA, TRAF3IP3, GHRL, TMEM45B, UPRT, ZNF518A, VAV1, NMNAT3, GGA2, TYSND1, LPIN1, LNX1, SLC25A4, MTMR8, ACO2, GCSAM, KRT7, TOM1L2, HLA-DMA, KIT, CGN, DAZAP2, VPS52, FCSK, RWDD4, TGM3, TF, SLC2A12, PPP1R3C, ZNF667, FCER1A, CH25H, SPHK2, CLDN3, LGALS2, ZNF75D, PRH2, KDM3B, TMEM254, NXPE4, SMC1B, RBP5, PTK6, HSPB8, NUPR1, MINDY1, ARHGEF3, EIF2AK3, RSPH14, ATP5F1B, MEPCE, MAOA, ZNF564, CIB1, USP16, EFCAB14, COQ5, KRT13, TRPV4, PTPRCAP, CEP44, FCRL4, CTNND1, CYP4V2, ERP29, SFI1, SECTM1, DMRTA1, PTGR3, ART4, MSLN, SLURP1, TIGD3, PTPN7, OAT, CD2, ZNF347, IYD, SLAIN1, TCEA3, RPIA, EXOC7, JUP, PRKCH, CFP, HS3ST4, QRICH1, TESK2, NT5DC1, ZNF681, TMEM220, FAM221A, TAMM41, NCOA4, GSG1, COX7C, RPL17, IFT57, SCYL3, LCN2, CD6, BAZ2B, TFF3, CD200R1, DND1, FAM3B, SPG11, ENPP5, MGLL, FIG4, SLC25A19, ATP13A4, BSPRY, P2RX2, NMRK1, CIDEB, ERAP1, LCMT2, DMXL1, SIT1, CLCA4, ZBTB48, BLOC1S1, CCL19, ESRRG, NKX2-3, ZXDA, GATD3, MUCL3, ECM1, PTPN18, RECQL5, ANK3, IGBP1, MCCC1, C10orf95, ZNF862, MAGIX, WDFY4, ENPP4, RPS8, ICAM3, RPL19, POF1B, FBXW5, KBTBD4, ISCU, BEX2, NHERF1, TMEM150C, RGMA, SDCBP2, SPSB3, ATP5PB, BDH2, CYFIP2, VAV3, HDAC1, SLC9A8, CD37, MAOB, FUT5, MED12, ANKAR, ADGRG6, CYB5D2, SGSM2, PTN, FAM219B, TMPRSS4, CEACAM8, LCK, NSUN7, ALDH9A1, ZBTB18, DOP1B, MAT2B, RPSA, CIT, FBXO24, PRDX2, KLK13, C2CD5, IQCN, USP6NL, TNFRSF10C, TRPM6, LCOR, PPP2R3B, PRDM15, PARD6A, BMP3, VPREB3, RUFY1, TET2, USO1, ZNF214, MAST4, ATP5ME, RAB25, RAB10, KRTCAP3, EXPH5, DOC2B, SLC11A2, EPB41L3, HOPX, HEXIM2, RASSF9, ZNF671, CALML3, TOP2B, CYP2C18, MILR1, SACK1E, ZNF513, ZNF519, SYNRG, CFTR, ACTR1B, NMU, TNFRSF11A, SMPDL3B, CEACAM6, DNAJB13, ZNF443, IGFALS, CACNB4, PRKAG2, TRIP10, AFTPH, DCAF1, XBP1, NLRX1, CORO1B, L3MBTL2, DHRS3, ZNF395, ARHGAP4, LGI2, DIPK2A, NDUFA2, FCGBP, SGSM3, CX3CL1, RASAL3, RRAGD, EPM2AIP1, SLC5A5, AP1B1, CCDC12, RASSF5, NUDT8, B3GALT5, LGALS4, ZNF44, FAM53B, ELAC1, OFD1, ALDH1A1, CBLN2, ORAI3, FAM81A, SRSF7, TACSTD2, ADGRG2, RPL22, MIGA2, HMGN5, DENND1C, RELCH, SCNN1A, STOX2, RPL29, APOO, SERTAD4, SDR16C5, SCP2, TMPRSS11B, CD1E, AMOT, ACR, LLGL2, SMAGP, CRYM, SLC25A29, IL20RA, CIMAP2, RPS19BP1, TRIOBP, GABRP, CCL17, ABCA3, CLEC3B, SLC25A23, CAMSAP1, RHOXF1, CROT, SLC1A1, IDH1, ARIH2, WDR6, ACSM1, ARHGEF26, BTD, PLAC8, SH3YL1, PARS2, TECR, ATP10B, DOCK9, TBC1D10C, SPOP, CGGBP1, RMND5B, ZNF547, NPRL2, NIPAL3, PLXNB2, DAPP1, ZBED3, GRAMD4, RAPGEF6, ANKRD22, LRP10, SPAG16, CDKN2B, CYP2J2, LRFN2, SFTA2, GSTA2, S100A8, CLCN3, GPRC5B, ATF7IP2, SULT1A2, SIRT7, RPS11, STK38, ATP5MC1, COQ8A, ROM1, KLHL32, ADARB2, NHSL3, ABCA8, BPTF, SASH1, RAB37, MECOM, BTC, TUBD1, ADAM28, CD1C, TSC2, PFDN5, RAF1, N4BP2L1, KCTD6, A2ML1, PPL, EMC3, POU2AF3, MAN1C1, C17orf58, SNTG2, ZNF414, SPNS2, RBM10, SYNE4, ALOX12, BARD1, TMEM134, TSPAN6, LRRC37A2, BLVRB, UXT, CLGN, RPL15, LTC4S, RPS3A, NCR3, SLC61A1, PHIP, TBCD, EXOC1, RIBC2, CD5, KLB, MANEAL, CSK, CARD14, CLIC6, SLC35C1, ACADSB, STRBP, SERPINB11, INPP1, GTF2IRD2, MBOAT1, CLYBL, CCR6, ADGRF1, SLC15A2, HSD17B4, TNFRSF14, ACSS1, CYTH1, EIF4ENIF1, URB1, CD52, CRYBG2, COX5A, AGL, ENDOU, ZNF672, METTL9, CIRBP, MGAT3, KLHDC9, ZBTB5, HEATR5B, TNFSF15, NACA2, SMDT1, TSPAN3, CXCL17, CDC14A, CFAP70, PIK3C2B, RPL32, LETMD1, UTY, CDKN2A, AHCYL1, CPN2, SLC7A4, DEPDC5, NACA, NOXA1, TRIM24, SELENOK, TCP11L2, SLC14A2, ADGRG5, CNKSR3, PIR, NHP2, BATF, TESPA1, LMO2, CPPED1, NCOA7, ESPL1, MLYCD, TRAPPC11, PAN2, MAP4K1, GNG7, KRT40, C1orf115, ZNF750, CSTB, TMEM80, COA3, ACADVL, NUCB2, ACSL5, ING3, ABCD3, FAM174B, ARNT2, NT5C2, P2RY10, ENPP6, SCEL, MS4A1, FAAH2, ZNF596, PTMA, PRKX, REPIN1, SETD1B, SH2D4A, STAT6, ATP6V0A4, UNC13B, CDH26, B3GNT6, VPS9D1, OTX1, SETD6, LIPH, NEFH, LGTN, ERBB3, SNU13, SLC4A4, TTC9, DHRS13, ATOSA, COX19, ENSA, COMMD3, B9D2, CDKN2C, PLEKHH3, CLDN10, CLEC2A, SCARA3, ACP1, S1PR4, MAP2K6, PNRC2, PAQR8, OR5M8, PER2, RIPK4, GIMAP7, PAN3, AMY2B, LRRC37A3, PCBP2, RNF5, CRISP3, FCRL5, ATG4B, CBFA2T3, ZBTB20, TEX101, ARB2A, ARSG, FCAMR, VSIG2, SCNN1B, MAGI1, DHRS12, PSCA, SPAG17, ALG6, EYA2, SCGB2A1, KCTD3, DEGS2, PHYKPL, ZNF248, ATP5F1A, ETFDH, SYNGR1, ZNF135, NYNRIN, BLNK, MTERF2, PAPSS1, RNF135, ENOSF1, NRG2, PCYT2, JMJD7-PLA2G4B, ROGDI, CD22, MOXD1, FMO4, ZNF274, ZNF226, NOP53, SIDT1, ZNF132, IL33, HPCAL4, TLE5, RPS27, LYZ, CEP350, GCNT3, LGALS9, ACADM, ACOX3, PEX1, PRPSAP1, AGPAT3, MPND, LTF, HIGD2A, AKAP1, BRME1, STAG3, PVRIG, PPP1CC, SLC30A9, STAP1, ZNRF1, RAB3C, ADH1B, SENP6, EEF1B2, UBL3, ZNF76, ARPC3, ZNF568, TNRC6C, ARHGAP32, ITGA9, RPUSD3, IRF4, CLDN7, CAPS, MTMR4, TUSC2, ACOX2, FAM222A, SYT8, SUDS3, GPR18, ARHGAP27, TBC1D17, CHST9, AKAP9, CD24, NSF, COMTD1, MPC1, PGD, HAX1, CHMP2A, RGL2, SPIB, AQP3, CPLX3, KLHL27, ZNF649, ARHGEF10L, LYPD3, CAPN13, S100A14, ABLIM1, NDUFB11, MTMR3, NAAA, PITX1, MTRES1, RAB27B, ZG16B, ABHD11, ID4, SMARCE1, GNA14, METTL25, UFL1, NBEA, CD79A, ZSCAN16, DENND2D, MSMB, GMDS, ABHD12, AGR2, SLC25A41, ARHGDIB, AMY1A, FCRL2, MFSD6L, ACAT2, MGST1, NLRC3, ELF3, MYO5C, IMPDH2, SYCP2, COQ4, PRSS27, SLC25A10, ABCA13, PRKCB, ST6GAL1, MANSC1, CYP27A1, PRB1, PI4KA, GP1BA, IL19, RAPGEFL1, RANBP9, RUFY3, RNASEL, MMEL1, GPR143, UPK1B, CRBN, C2CD2L, ZBTB14, MYOC, EIF3L, CTAGE6, GALNT5, OSBPL2, IL16, CENPC, FUT3, LYPD2, TMC5, HES1, GSTA5, MEI1, TCP11, FBXL14, ARSF, PIK3CB, DALRD3, RNF125, CYP4Z1, HMGN3, CMPK1, KEL, ABHD17C, LAT, CCR7, P4HTM, ECI1, LARP4B, RNPEPL1, CYP4B1, EVPL, CHTOP, ULK3, ZDHHC19, GRHL1, SMARCC2, SCPEP1, XPA, PHLPP1, UBASH3A, JADE1, KCNA2, MRPL34, SLC16A9, IL34, CEACAM1, TMPRSS2, VWA5A, CFAP410, FRK, CASP9, LXN, WDR45B, PPP2R2A, ADH1A

Column: pone.0056823.s008.xlsx-Classical_Low_vs_Others-Gene
Genes (1529): PGAM2, SMIM14, DFFA, CFHR1, MEF2C, HDAC7, XDH, BHLHE22, SPSB4, PDXK, CD2, LTC4S, GSTK1, SIRPB1, ARAP2, NMI, SAMD3, ELAC2, DPH1, KCNK6, PLA2G7, KLK5, STX7, CXCR3, CYP7B1, EVX1, KANK1, GNA14, EPAS1, RPS10, SLC66A1, ST6GALNAC6, HSH2D, GMPPB, TRAPPC10, RMDN1, GNGT2, C1QTNF2, MNMIP1, CD82, VSIR, DSG1, NUBP1, ITSN2, FUT7, ABLIM2, TNFRSF21, PTK6, TRIM62, RPS24, SRRM2, FERMT3, CD37, DDAH2, VDR, ITIH3, EBI3, HLA-B, SCAMP4, ST14, DHRS1, DNAJC1, PLEKHO2, SASH3, RPL9, ARHGAP32, IPCEF1, CCL14, FYB1, MAP3K7CL, ATG7, MS4A5, FOXC2, NLRC3, ADAP2, HLA-DMA, IL4I1, LGALS9, CYYR1, PTCRA, KLF6, MOS, ARHGAP23, CLEC2B, CYTH4, NT5C2, ENPP2, LHFPL6, KRT13, STARD10, MOV10, PPCS, SIT1, TGFBR2, DEPP1, RAB37, CDKN2B, XBP1, CFAP119, ARL6IP5, FASLG, P2RY10, IL7, RSPO3, CELF2, CXCL11, JDP2, GYPC, ARPC4, TRIM22, GRPEL2, SMPD1, CD4, SPIB, HLA-DQB1, ECM1, GIPR, CD5, KRT10, NOTCH2, CCDC186, CHI3L1, GAS7, TOM1L2, SLC16A4, GALT, SLC12A4, WASHC2C, NDST1, ISG20, POU3F1, LAPTM5, DEF6, PCDH12, TNFAIP8, TRIP10, USP16, RPS6KA4, ROR1, IRF7, FAM110D, CCL19, TAOK2, STOM, LTA4H, MAEA, STAB1, BATF, NECAP2, AKR1A1, BTLA, ZAP70, SLC49A3, KCTD12, HABP2, PSEN2, LMOD1, ARL6IP4, IL15RA, TRIM8, RPL26, CZIB, ZNF843, WWC1, P2RY8, EPS15, RHEX, PIP, FBLN5, MXD3, SYNE1, CST7, FCRL5, OR2H2, CAB39L, CWC15, UBASH3B, FKBPL, SFRP1, NR2F2, TUBA8, RARS1, TSPAN11, ARHGAP18, VPS26A, FCGR3A, CCRL2, RNASE1, SRGN, DTX4, ASAH1, DUSP22, PLAAT4, SIGLEC1, CAVIN4, SPIN4, IDO2, CD34, STING1, PTPRCAP, WAPL, MPP7, TIGIT, TBC1D10C, RCAN2, AMOTL2, TPRG1L, SERTAD1, CHRDL2, HLA-DPA1, KIF13B, SIL1, PROKR1, GIMAP4, CCNL2, LCP1, KLHL2, REEP5, CREB3L1, RPS12, MAP4K1, MPEG1, UBE2G2, CXCR4, ARHGAP30, ATP10A, SCNN1B, EGFL8, MT1M, MAB21L4, CHRD, SCRN2, ZFP36L2, ABR, GSG1, PEA15, ACKR1, CYP4B1, ADGRL4, FDCSP, ATP6V0D1, TMEM80, C1QA, ANKRD42, FAM20A, TRIM6-TRIM34, ITGA9, RPS13, FAM89B, TMEM59, CHI3L2, RGS14, BTN3A3, FCGR1A, P2RY2, P2RX5, SH3KBP1, RAMP3, TTC1, LAP3, PRRC1, MPZL2, DOCK8, CKM, SORT1, GLIS2, SAA1, SCARA5, CLTB, DENND1C, CLEC10A, AQP3, ARHGDIB, TNFRSF1B, FGL2, PTAFR, LCE1A, LAMP2, LPIN2, KIFC3, TNFSF12, PYCARD, RASSF2, ALOX5AP, ADK, CALM3, CCL2, SIK3, EMC3, FXYD5, BORCS6, BIN2, GRN, CD19, DLL1, PPM1F, IFT57, FBXW7, CSF2RA, WASHC2A, ATG16L2, LY75, CCDC6, ELN, ATP6V1B2, VSIG2, RHOJ, DAB1, ALPP, HSPA2, WDR77, MAPK14, SHFL, ERAP1, HLA-F, CD3E, PLEKHA7, CNN3, DUOX1, CCR6, AKAP17A, TAMM41, AGAP2, EPGN, TMEM129, C1QC, CYBB, PSD4, RND3, FKBP11, ANKH, PSMG1, GLRX, MGAT1, BATF2, DSE, SERBP1, LCAT, VWA7, ALDH4A1, SLC44A2, ZNF683, EXOSC10, CD8A, IL18, GMFG, CTNNBIP1, CD59, LMO7, CDH22, RASSF4, IRF4, IL17RE, PRR29, SERPINB2, CDC37L1, OR1K1, CEACAM4, STK39, TCEANC2, C2CD4B, ZNF671, AP2A2, CRIP2, SORBS2, FYCO1, CRISPLD2, C2CD4A, ADGRG5, TAB2, HOOK1, RIOX2, POU2AF1, MYOD1, USP25, MPRIP, HYI, UGCG, MFRP, SUFU, TCF7, CD53, KRT81, FBXO2, PPP1R16B, ZC4H2, DUSP1, GPR65, LRRFIP2, ABI3, MS4A1, TFEB, LHPP, C1orf50, TSPAN4, PUM3, ARHGAP4, SH3BP5, BDKRB1, ARIH2, RAET1E, ATP5PO, CD74, SOD3, ATP8A1, NOSIP, TMEM45A, BCL6B, GPR156, ELL2, BASP1, SLC34A3, CIITA, TM2D1, MMRN2, CCNG1, LCE2A, ZEB2, ADARB1, PLCH2, LCE2D, PHACTR2, PALMD, LTB, AMPD3, CPXM1, ZBP1, CABP2, RSU1, EPS8L1, KRT85, SH3GLB2, GGTA1, ZNF524, PCSK7, HDLBP, CD7, WDFY4, ANKRD35, WNT10A, CYB5R1, CNR2, LMO2, TMEM9B, TMBIM4, ICOS, ATP5PF, CLEC5A, NCKAP1L, RAB24, TRIM21, GIMAP8, HOPX, SP110, CFAP184, PLPPR4, STRIP1, PITPNA, AP3S1, OR10H2, C1orf122, TENT5B, TIMP3, MYCT1, FBXW11, SERPINB6, APBB1IP, CMPK1, ZNF438, OSBPL2, SGSM2, CASP1, GNG11, SP5, FBXO44, RASSF1, PTDSS2, PTPRC, CTSH, SZT2, SLC35A1, NPBWR1, MS4A7, ANXA9, FAM174A, NR1H3, SPARCL1, MOSPD1, INPP1, SLURP1, IRF8, NAGK, IL33, PGM5, GZMA, SCN3B, KIF12, MYO18A, SYTL3, FPR3, CSTB, RAPGEF3, FCER1G, TIGD2, TRANK1, RPL11, CORO1B, IL2RG, CRYL1, RIPOR1, VGLL2, DENND2D, CALHM6, ATP5PB, KCNAB2, TLR3, PPFIBP2, RNH1, PAQR7, EIF4EBP2, AKTIP, C1QB, ZBTB47, TOB1, EFHD2, CLCN1, VMO1, GRAP, SPTAN1, OR6V1, LIME1, DENND2B, RND1, ACP2, GIMAP2, SHISA5, NLRC4, OR5H1, LPXN, VPS11, CTSD, SPMIP8, CMTM6, C1orf54, TTC22, CYB561A3, DCHS1, LGI4, CYP39A1, TMEM255B, TIPE2, EFEMP1, KRT75, NCF1, HAVCR2, SPSB3, GML, CCL21, CCR7, GGT5, SESN2, BAG1, FOXP1, ANXA8L1, MINDY1, ADAMTSL2, MIIP, CARD16, SLC44A3, EPB41L3, GPAT2, F13A1, ZFYVE28, RPS25, SLC24A3, SLC34A2, KRT2, ATP10B, MAT2B, CD79A, SRPX2, ZNF76, VAMP8, RNF39, NLRC5, APOL3, VAMP3, MAN1C1, NFIA, FLVCR2, KIT, COA4, RER1, STARD8, SAA2, SNRNP35, EMCN, RASAL3, SERPING1, GAB2, ALDH2, EIF1AY, MAFB, MTMR14, LFNG, FCGR2A, TNFSF14, S1PR1, GPR34, NAPSA, HEATR9, NLRP3, SCAMP2, SNX2, RASGRP3, CYB5D2, IL2RB, PLCB3, TLR9, ARID5B, MAP2K3, ICAM2, YPEL3, PPP1R3C, BRK1, HES4, ANKRD13A, TAF12, ELF2, TBX21, FUT5, DERL3, LYPLA2, SERINC2, PIM1, CCL18, SH2D6, GPR151, SPRY1, CES2, ACAA1, CFH, UACA, CD47, FCGR2B, MCM3AP, DHDDS, ZSWIM7, LILRB2, IL18RAP, RASA4, RNF19A, CFLAR, KLHL18, PRSS8, IL38, ADGRF5, LYPD1, HNRNPF, CCL23, UBB, SECTM1, PML, H2AC6, ARHGAP25, P2RY6, ADGRG6, SPNS2, GASK1B, BTN3A1, TSPAN32, ADAMTSL4, DOP1B, CASP10, ITGB2, PHC2, TRIM41, PRG2, SLC6A14, GNG12, CD14, MYL5, SLC5A5, DMD, FGR, ADRA1D, HLA-DQB2, CARD6, PROM2, TFF3, NOXO1, CHID1, FBXL8, HIP1R, LAT, LAX1, AVPI1, GBP5, ADAMTS7, A2ML1, FAM53B, MARCO, HLA-DMB, STK32C, CNPPD1, RNASE6, KANK2, ETFDH, ITM2A, ZCCHC24, SMG6, RPL22, RTN4RL2, ADORA2A, LTF, TOR4A, STAT4, PDCD6IP, GIMAP7, PDZRN3, LSP1, CCDC120, GZMB, PLK3, EPSTI1, MAMDC2, UBE2B, PLBD1, ATP8B4, PTGES, SLAMF7, CYB561D2, STAT5A, NEXN, TCN1, SYF2, KALRN, UBE2F, CACNA1S, CERT1, VWF, BTK, PLD2, SNN, CD52, HLA-DRA, SLC39A2, PITHD1, PEBP1, PDK2, CYSLTR1, SPINK7, CRELD1, GDPD3, GALE, RAC2, SPON1, CRY2, WBP1L, C3, ARHGEF3, MRPL20, CTBS, MFN2, PSMA5, CLIC3, TREM2, HERPUD1, CD24, LITAF, IL21R, CSDE1, EXOC3L1, JMJD1C, PITX3, IFNG, EOMES, USHBP1, FCGBP, ITPR2, RAB27A, ARSF, AK1, GNLY, RASAL1, CYP2J2, TP53INP1, KAT2B, CLEC4A, MED11, EPS8L2, GIMAP5, TWF2, SEC13, MICOS10, APOLD1, MAB21L3, STK17A, UBD, GMEB1, EHBP1L1, RIPK4, SAP18, MYH8, TMEM154, TPCN1, FGD3, SNX29, CLEC14A, HLA-DQA2, CXCL9, UBA7, RIN3, RAP1A, SMIM12, TAPBP, PRKCB, COL14A1, CYLD, RGL4, N4BP2L1, PRDM15, ANXA11, KRT23, OLFML3, NAAA, RHBDL2, PDCD1, HLA-A, MTSS2, TAC4, SH3GLB1, IDO1, FAM114A2, GM2A, ATG4A, ARL14, MAS1L, RCSD1, TNFRSF6B, ADGRF1, TLR7, FLII, PSORS1C2, COX4I2, GPR18, COXFA4L3, KRT3, USP4, GP9, RTN4RL1, ALDH3B1, MCOLN2, LCE2C, KRTAP9-2, MEAK7, SPECC1, HS3ST3A1, SMARCA2, CAB39, CD300A, RPS14, CPTP, CLCA4, NDUFA2, PARP4, GLIPR2, MT1E, ATP1A2, F2RL3, SMTNL1, IGLL1, AKNA, GARRE1, CD6, RHOA, JAM2, IER5, MOB3B, ACTC1, OLFML1, RUFY1, LCK, TAPBPL, P2RY13, NFAM1, CNDP2, OGFR, LILRA4, GZMM, ESRRA, TOE1, ENDOU, CLEC1A, HLX, TAOK3, SPINK5, RPL34, CD1C, VAMP5, GBP1, GBP3, MLKL, CLCC1, NFKB1, MAPK8, PER3, PLEKHA6, SELP, MPST, RPS18, GNG7, HYAL4, RPS6, FAM107B, ATOX1, IL18BP, HIVEP2, SCARF1, CDC42, CDC42EP5, CCDC13, BANK1, MACC1, ACVRL1, IL10RA, PNKD, S100B, CASP5, DHRSX, CPPED1, DIO2, SDR16C5, LLPH, COTL1, BIRC3, MMRN1, XCR1, SCEL, LCE2B, RHBDL1, VCAM1, ACOT11, ARHGEF10L, MTHFR, CXXC5, IL16, AOX1, CITED2, EPHA2, BTF3, CCL5, POU2F2, HIPK1, SLC35F6, LACC1, CDC42SE2, CH25H, JAK3, KLHL6, SLC16A7, SLC15A3, GATD1, NXN, CD1A, CYFIP2, KLK7, TOM1, MAL, ETV7, ZFYVE26, PNLIPRP3, SLC31A2, HSD17B4, ARHGAP22, GJC2, SLC66A2, COG4, RHOBTB2, KCNK10, MYOM1, JAK2, LPAR6, MMP25, FZD4, TASL, REXO2, STARD5, B3GNT3, KIR2DS4, LRRC18, PAPLN, LAT2, RRAD, LTBP2, ZMYND15, CLU, THG1L, GPR132, ETS2, APOBR, RAB27B, TYMP, ITGAM, NOSTRIN, BARX2, SLC8A1, BACH1, CD84, TRNAU1AP, JPH2, MPC1, KANK3, NSA2, TIE1, TMEM125, AMY1A, SLC35C1, TMEM106A, FRMD4A, MEF2B, BTD, SEC31B, NNMT, NKAPL, TRIM69, CXCL10, ANXA8, EBF3, SGSM3, SLC39A8, C2CD2L, UNC13D, CLIC5, SLC18B1, MTIF3, HPGD, ITGAL, LYVE1, GLYCTK, AFF1, SELPLG, MYO1G, RFTN1, PODN, HLA-DPB1, COX7A1, KLC2, P2RX7, NKG7, ADCY4, BBOX1, MS4A6A, GPR37L1, RGS1, CDC42EP1, ST3GAL6, YPEL2, CCM2, IQSEC1, IFIH1, PHLDB1, BACE2, TNFRSF14, MOXD1, DRAM1, GBP4, CRYZL1, ZBTB4, ID4, UBE2L6, SFXN3, GFOD2, FBXW5, CALCOCO1, ATAD3A, DUOXA2, OTUD5, ABCA6, TUSC2, DOK3, ATOSA, CLEC2D, MICAL1, CDH5, DHRS12, SLC9A4, S1PR4, HSPB2, UPK2, CLEC3B, PRM2, PDE2A, MGP, TAMALIN, TNFRSF4, MEFV, C7, RNF141, HLA-E, CD48, OMG, PLEKHM2, FUT3, THEMIS2, PSMB8, CCL4, SNAI3, HSPB8, KRT1, CD3G, MB, ZC3H6, GAB3, GPIHBP1, CFB, TMEM176B, LRRC20, RMND5B, KCNMB1, ESR1, ANAPC4, PTPRU, ADAM28, SRA1, DGAT2, HLA-DQA1, FMO2, FOLR2, TCL1A, CYP21A2, PODXL, ARHGAP1, ETF1, ARPC2, SLC39A13, VASH1, GPSM3, IFFO1, FOXC1, MORC3, CIROZ, TSPAN5, NANS, LYSMD2, JCHAIN, VAV3, SLC36A3, GSDMC, SLC35A4, SAR1A, NME6, SLA, MAP7D1, WNT5B, SOX8, REEP3, AFDN, LST1, EFCAB14, TMIGD2, RPUSD4, SH3BP2, DNAJC8, IL22RA2, AIF1, TNFAIP2, UNC5B, MYO1F, RSPO1, OXNAD1, DOK4, IL12RB1, CLEC4M, FAM162B, EVPL, FBXO6, MMP28, C2CD2, TGFB3, SERPINB8, LYN, SLC14A2, TMEM51, ABLIM1, SIRPG, KCNK17, PLK2, ART4, VASN, FAS, KLHDC8B, PLEKHF1, VSIG10L, MBNL2, AMBRA1, TOLLIP, DNAJB12, MGLL, GPR25, CST5, PYDC1, IL1RN, GTF2B, LMBRD1, TSHZ3, CXCR6, EPB41L4A, CRYM, FCER1A, CUTA, PALD1, SUSD2, STEAP4, SPTLC3, GSDMA, PEX3, ADRA2A, ECHDC1, SAMD9L, DAPK2, SLC43A3, CCDC9B, SYNPO2, AIF1L, SH3BGRL, IL13RA1, ZMAT2, SLC22A3, MVP, LGI2, ZFAND2B, TM4SF18, RASGRP1, IK, NIBAN3, TRIM33, P2RX2, FLT3, PLEKHJ1, CISH, RWDD2B, PACS1, CTR9, CCL17, FAM131B, OSBPL5, ZRSR2, SV2B, ZMYM6, STX12, SLCO2A1, LRRC32, PIK3CD, HIBCH, CXCL12, PLA2G2A, SATB1, MMP17, TSC22D3, RAB11A, TUSC1, C1orf116, KIF19, NDUFC2, PTP4A2, KDR, HLA-DOA, DOCK10, PIM2, HLA-C, GRAMD2B, OSBPL10, TMEM176A, APOBEC2, GCOM1, USP40, CHRNE, ADRB2, LGALS9C, CD3D, TEK, NPC2, PINK1, PCDH1, PIK3C2B, LRRC25, CRCT1, NISCH, MS4A14, AIM2, XPC, ITGA7, PSMB10, SMR3A, MACO1, COMTD1, CPEB4, MICAL2, BLNK, GPBAR1, ANKRD22, ETS1, OPN4, IGSF6, HEMK2, CXCR2, CMKLR1, KCNQ1, GOLGA4, ALOX5, CPA3, RPA2, TMEM222, ARAP1, GAS6, ENG, VEGFC, HLA-G, IRX4, TCIRG1, FCRLA, ANGPTL2, TBXAS1, DNPH1, PDZK1IP1, SZRD1, BDKRB2, IGFLR1, LDLRAP1, EEF1AKMT1, FMO1, GFI1, CST3, AQP1, FAM76A, RETSAT, SLAMF8, ANGPTL1, ALDH9A1, CD200R1, EBF1, PLCXD1, MRNIP, JAK1, CHRNB1, CCDC125, PDZD2, SDSL, ESAM, CDSN, FAM107A, LYZ, IL4R, SLC2A5, TNFSF13B, HELZ2, WAS, TPT1, TARP, STK10, GADD45B, TMEM86A, DOK2, ICMT, PDLIM2, PLXND1, IL2RA, CRNN, TNXB, BIN1, TTC21A, ZBTB32, DPYD, ACSL5, BOC, CWH43, PGBD3, LGALS2, ADAM8, PAFAH1B1, ARMH3, USP20, TAS2R39, IL11RA, PARM1, SLAMF1, SH3TC1, S100A8, C4A, ACOX3, HCST, ADGRF4, OR2G2, FMOD, MFF, CCL24, CPM, GNG5, GZMH, INPP5D, DIMT1, MYL11, SLC16A2, KIR2DL3, TPSAB1, IP6K3, IL17RC, DUSP4, RPLP2, DIAPH1, CRACDL, MYBPC2, ECSCR, RBM47, DHRS7B, ATP2A3, INPP5K, APEH, RNPEPL1, UBE4A, TRIM6, MYL2, DUSP26, UPK3B, TBATA, NEUROG1, PER1, CD69, ZCCHC9, LGR4, IL3RA, TMEM140, KLF2, C2, INSL3, DPEP2, IMMP2L, SLPI, LAPTM4A, DIPK2B, ABLIM3, RHOG, FGD2, MAN1A1, EXPH5, CTNS, RFX1, NABP1, PCED1B, EHF, UTY, MYH7, TRPV2, CLDN22, SUPT20HL2, PAAF1, RDH12, RAB31, GZMK, NDUFAF1, ZDHHC19, RNF11, NCR3, WHR1, WNT4, ACTR1A, ME3, STIMATE, HLA-DRB5, DLK2, VWA5A, LHX1, SASH1, PVRIG, IL32, PARVG, PHYKPL, CASP4, RIPOR3, NMNAT1, XG, SYT15, CD247, MILR1, ATP5MG, ASS1, CCNG2, GJB3, IRX1, TRAF3IP3, CD207, PDLIM5, MRPS10, PRSS27, FUT6, SH2D3C, ARHGEF12, GRHPR, MEI1, ZNF366, ROBO4, CRACR2B, ICAM3, IL10, FLI1, CCDC12, DES, ATP5IF1, SPN, CCR5, KRT72, RUNX1T1, CPNE5, GPR157, PECAM1, LYPD5, SEC24C, TIFA, PCDH7, LY86, BCL9L, CFP, DCANP1, TXNIP, LDB2, ADTRP, TMOD3, LYL1
